Paper: PMC8204102
Gene lists read by software from the paper's tables and supplementary files (Rummagene). Names were converted to human gene symbols, whatever the organism studied; row order is not kept.

Column: fcell-09-651560.nxml--Gene
Caption: 0.001 and CSS (HR = 0.15 [0.06–0.39], P < 0.001) of bladder cancer patients (**Table 2**)  Univariate cox regression analysis of TLRs for both overall survival and cancer specific survivalTLR1TLR2TLR3TLR4TLR5TLR6TLR7TLR8TLR9TLR10
Genes (10): TLR1, TLR10, TLR2, TLR3, TLR4, TLR5, TLR6, TLR7, TLR8, TLR9
